Paper: PMC12363127 (part 1 of 2)
Source: Rummagene, which extracts columns of genes from supplementary tables. Genes are given as human symbols even where the study used another organism, and not in the table's order.

Column: 13046_2025_3466_MOESM1_ESM.xlsx-Table_S1_-_sgRNAs_from_screens-Unnamed_1
Genes (1449): A2M AADACL2 AAMDC ABCB5 ABCC4 ABCC8 ABCF2 ABHD1 ACAA2 ACAD11 ACADS ACAT1 ACKR3 ACOD1 ACOXL ACR ACRV1 ACSL1 ACSM1 ACSS1 ACTR3B ACYP2 ADAM19 ADAM28 ADAM29 ADAMTS1 ADAMTS12 ADAMTS16 ADGRG1 ADH1B ADISSP ADPRHL1 ADRA1B ADRA2C AGAP1 AHCYL2 AHSP AICDA AIF1L AK1 ALDH1A1 ALDH3A2 ALKAL2 ALMS1 ALPG ALPI ALS2 ALS2CL AMELY AMER1 AMN ANAPC7 ANGPT2 ANGPTL5 ANGPTL8 ANKRD13A ANKRD22 ANKRD30B ANKRD39 ANKRD54 ANKRD7 ANO10 ANXA3 ANXA6 AOC1 AP1S1 AP2A2 APBA1 APOA1 APOL2 APOL6 ARAP1 ARAP2 ARF5 ARHGAP23 ARHGAP25 ARHGAP45 ARHGEF9 ARID1B ARID4B ARID5B ARL14 ARL15 ARLN ARRDC3 ASAP2 ASB17 ASB18 ASB7 ASCL2 ASMTL ASPNAT ASXL3 ATP2A3 ATP8A1 ATRN AUNIP AVPI1 AWAT2 AXL AZGP1 B3GAT3 B4GALNT4 BAALC BAG4 BARHL1 BASP1 BAX BAZ2A BBLN BBS2 BBX BCL2L11 BCO2 BCOR BIN3 BIRC3 BKGD BLK BLOC1S6 BMI1 BMPR1A BMPR2 BOD1 BPHL BPIFA2 BPY2 BPY2C BRD10 BRD3 BRD9 BRI3BP BRPF3 BRWD1 BSPRY BTBD10 BTBD16 BTBD6 C10orf62 C10orf88 C10orf90 C11orf42 C11orf97 C19orf12 C19orf84 C1QL1 C1QTNF2 C1QTNF3 C1QTNF8 C1RL C21orf58 C21orf91 C22orf39 C2CD4A C2CD5 C4orf33 C5orf22 C5orf34 C8orf48 C9orf43 C9orf57 CA2 CABP4 CACFD1 CACNA1D CACNA1F CACNA1I CACNA2D2 CACNA2D3 CAMK2A CAMP CAMSAP3 CAPN12 CAPN5 CAPZA3 CARD10 CARD11 CARD16 CARD18 CARD6 CASP5 CASP7 CASP9 CAVIN3 CBR4 CBX7 CC2D1A CCDC127 CCDC157 CCDC25 CCDC61 CCDC71L CCDC85A CCDC85C CCDC91 CCER2 CCL11 CCL15 CCL8 CCND2 CCNJL CCR2 CCR3 CD14 CD27 CD274 CD300A CD38 CD68 CD70 CD96 CDC34 CDC37L1 CDC42EP1 CDK16 CDK5 CDK5R1 CDKN1A CDKN2A CDKN2B CDX1 CDY1B CEACAM5 CEBPA CECR2 CENPB CEP44 CFAP20 CFAP43 CFAP46 CFAP77 CFAP97 CFAP97D1 CHAT CHEK2 CHIC2 CHKB CHMP2B CHST11 CHST12 CIMAP1D CIMIP2C CIMIP5 CIMIP6 CLC CLCN3 CLDN10 CLDN14 CLDN18 CLDN20 CLDN23 CLEC1B CLEC2B CLEC2D CLEC2L CLIC3 CLIC6 CLIP1 CLMP CLNK CLRN2 CLTCL1 CMKLR2 CMPK2 CMTM6 CNNM3 CNOT12 CNOT8 CNTN3 CNTNAP2 CNTROB COL11A2 COL12A1 COL22A1 COL4A3 COL8A1 COL8A2 COMMD1 COMMD8 COMP COPS7B COPS9 COTL1 CPEB2 CPEB3 CPEB4 CPLANE1 CPLANE2 CPPED1 CRIP2 CRTAP CRY1 CRYBB1 CSF2RA CSGALNACT2 CSNK2A1 CSNK2A3 CSRNP3 CSRP2 CTSL CTXN2 CUEDC2 CUL5 CUX1 CWH43 CX3CR1 CXCL12 CXCR1 CXCR6 CYB561A3 CYBB CYBRD1 CYP2C18 CYP2D6 CYP2R1 CYP3A43 CYP3A7-CYP3A51P CYP4B1 CYP4F11 CYP4F2 CYP4F3 CYTH3 DAAM1 DAB2IP DACT2 DAZ1 DAZ2 DBH DBNL DCAF12 DCK DCLK3 DCP1A DCTD DCUN1D4 DDIT4 DDX3Y DDX60 DDX60L DEAF1 DEFB126 DEFB129 DEFB135 DEFB136 DENND6A DEPTOR DERA DGAT2L6 DHRS4L2 DHTKD1 DHX29 DIRAS1 DISP3 DLG3 DLGAP2 DLX5 DMRTA2 DMXL1 DNAAF11 DNAH12 DNAH7 DNAJB14 DNASE2B DNMT3L DNPEP DPP9 DPY19L3 DPYD DRC4 DRD5 DTHD1 DUSP1 DUSP18 DYM DYNLT1 DZIP1 EAF2 EBF1 EDRF1 EFCAB7 EFCC1 EFHB EFNA1 EFNB2 EIF2AK3 ELAC1 ELMOD2 EMID1 EMILIN2 EN2 ENG ENOX1 ENPP6 ENTPD7 ENTPD8 ENTREP1 EP300 EPCIP EPDR1 EPHA6 EPPK1 ERAP2 ERAS ERFE ERMP1 ERP27 ERP44 ESPNL ESYT2 ETV1 EVA1A EVA1B EVX1 FABP2 FABP6 FAM114A1 FAM120B FAM167A FAM180A FAM194C FAM228B FAM234B FAM3B FAM47A FAM50B FAM76B FAM9B FAT2 FBLN7 FBXL12 FBXL16 FBXL17 FBXL8 FBXO22 FBXO28 FBXO36 FBXO38 FBXO4 FBXO48 FBXO7 FCHO1 FCN2 FDXACB1 FER FFAR4 FGF2 FGF20 FGF4 FGF5 FGFBP2 FHIP1A FIBP FKBP15 FMC1-LUC7L2 FN3KRP FNDC1 FOXC2 FOXD1 FOXI2 FOXO3 FOXO4 FPR1 FPR2 FRMD1 FSCN1 FTL FUNDC1 FUOM FUT2 FYN FZD5 FZD8 FZD9 FZR1 G6PC2 G6PD GALNT2 GALNT7 GALNT8 GAP43 GARIN5A GAS2L1 GAS2L3 GATA2 GC GCSAML GDF7 GDI1 GFRA4 GGA1 GGNBP2 GIGYF2 GIMAP2 GIMAP7 GINM1 GLA GLB1L2 GLIS3 GLS GNA11 GNAI1 GNAT1 GNG11 GNG4 GPAM GPC2 GPC6 GPM6A GPR101 GPR137B GPR15 GPR153 GPR15LG GPR162 GPR20 GPR27 GPR31 GPR55 GPR82 GPR83 GRAMD1C GRAP2 GRB10 GREB1 GREM2 GRID1 GRIN2B GRM1 GRM5 GSK3B GSN GSR GSTT2B GZMA H6PD HAND1 HAT1 HBM HDAC6 HDAC8 HDGF HDLBP HDX HECA HELT HEPN1 HEY1 HHIPL2 HLA-B HLA-DMA HLA-DQB2 HMBOX1 HNRNPD HNRNPUL1 HP1BP3 HPS6 HSDL1 HSDL2 HSFY1 HSH2D HSPA13 HSPB2 HSPB3 HSPBP1 HTN1 HTR3B HTRA4 ICOS ID1 ID4 IDO1 IFNGR2 IFNL2 IFRD2 IFT25 IFT27 IFT54 IFT70A IGF2 IGF2R IGLL1 IGLON5 IKZF3 IL12B IL17D IL18 IL23R IL27 IL2RG IL33 IL38 IMMP1L INA INAFM1 ING4 INPP4A INPP5J IPO8 IQCF2 IQCF3 IQSEC2 IRAK1 IRF2BP1 IRX6 ISM1 ITFG1 ITGA9 ITGB1BP1 ITGBL1 ITIH2 ITSN1 JAGN1 KBTBD13 KBTBD7 KCNA7 KCNC2 KCNJ13 KCNJ15 KCNK1 KCNK18 KCNMB3 KCNS3 KCNU1 KCTD1 KCTD12 KCTD6 KDF1 KDM4D KDM4E KDM5D KEAP1 KEL KIAA1143 KIAA1586 KIF17 KIF25 KIF26B KIFC2 KIFC3 KIR3DL3 KLB KLF12 KLF3 KLHDC10 KLHDC4 KLHL33 KLHL36 KLHL40 KLHL9 KLK15 KLRC3 KLRC4 KLRF2 KLRG1 KLRK1 KMT2E KPNA3 KRCC1 KRT34 KRT74 KRT78 KRT84 KRTAP1-4 KRTAP17-1 KRTAP19-3 KRTAP19-6 KRTAP2-4 KRTAP21-1 KRTAP4-9 KRTAP5-5 KRTAP6-1 KRTAP7-1 KRTAP9-6 KRTCAP3 KYAT1 LACTB2 LAMP1 LAYN LBX1 LCE3B LCE3C LCP1 LDLRAD4 LEAP2 LFNG LGALS16 LGALS7 LGALS8 LILRB3 LIMS2 LIN28B LIPG LIPI LMNA LMNB1 LNPEP LPAR2 LPAR3 LPAR4 LRFN5 LRPAP1 LRRC18 LRRC26 LRRC39 LRRC72 LRRC8D LRRFIP1 LRTM2 LRTM3 LRWD1 LSM1 LTBR LUC7L LUC7L2 LY6G5B LY6G6D LY6H LYZL4 LZTR1 MAB21L4 MAFF MAGED2 MAGED4 MAK MAN1A1 MAOB MAP2K4 MAP2K7 MAP3K11 MAP3K8 MAP4K3 MAPKBP1 MARCKS MARK2 MB MBOAT1 MC4R MC5R MCHR2 MCOLN1 MECOM MEI1 MEI4 MEX3B MEX3C MEX3D MFAP3 MFHAS1 MGAM2 MGARP MGST2 MIA MIB2 MICAL3 MINDY2 MIX23 MIXL1 MKNK2 MLH1 MLIP MMAA MMP17 MMP19 MMP3 MN1 MNT MOB1B MOB3A MOBP MOCS2 MOGAT1 MON1A MON1B MORC2 MORN1 MPC1L MPDZ MPP1 MPPED2 MPST MRI1 MRTFA MS4A1 MS4A7 MSANTD4 MSN MTAP MTFP1 MTM1 MTMR1 MTMR2 MUCL3 MYB MYH11 MYH9 MYLK MYMK MYO10 MYO1E MYOM1 N4BP2 NADK2 NAIF1 NALF1 NAT2 NAXD NCAM2 NCKAP5 NCS1 NDST4 NEDD9 NEIL2 NETO1 NEU2 NEUROG1 NFIB NFIC NGEF NICN1 NIM1K NKX2-4 NKX3-1 NLGN4Y NLRP14 NMUR2 NOD1 NOD2 NOL4L NOSTRIN NPB NPPC NPRL2 NPS NPTXR NRG1 NRGN NRIP3 NRP1 NRXN1 NSD1 NSG1 NTF3 NUDT12 NUDT14 NUDT5 NUDT6 NUP210 NWD1 NYAP1 OBI1 ODF2 OLFML2A OLIG2 ONECUT2 OPN3 OR10G2 OR10H2 OR10S1 OR10X1 OR14A16 OR14C36 OR1A2 OR1L3 OR2G6 OR2L13 OR2T12 OR4A15 OR4C11 OR4C15 OR4F6 OR51A7 OR51E2 OR51Q1 OR52B2 OR52B4 OR52B6 OR52L1 OR5C1 OR5D18 OR5M11 OR5M3 OR5P3 OR5T2 OR6B3 OR7A5 OR7C1 OR8D2 OR8D4 OR8J1 OR9A4 OR9G4 OSBP2 OTOL1 OXCT1 OXT P2RX6 P2RY13 PACC1 PACRG PAGE2B PALM2AKAP2 PANK1 PAQR9 PARP11 PARP9 PATL1 PAX1 PAX3 PBOV1 PCCA PCDH12 PCDHA4 PCDHA7 PCDHA9 PCDHGA10 PCDHGA5 PCDHGC4 PCLO PCNX2 PCSK1N PDCD6 PDE3A PDE6A PDLIM1 PDS5A PELI2 PER1 PGBDF PGLYRP2 PGLYRP3 PGM2 PHF10 PHF13 PHYHIP PIGM PIGW PIK3IP1 PIK3R1 PIK3R5 PINX1 PIP4K2B PIWIL2 PIWIL3 PKDCC PKIB PKN1 PLA1A PLA2G2D PLBD1 PLCB3 PLCD3 PLCE1 PLCZ1 PLD1 PLD5 PLEKHA1 PLEKHH3 PLGLB2 PLIN4 PLPP1 PLSCR4 PMP22 PNKD PNPLA7 PODNL1 POGLUT2 POLI POMC POPDC1 POU2AF2 POU2AF3 POU4F1 POU6F2 PPARA PPIB PPIC PPIL3 PPME1 PPP1R3C PPP2R1B PPP2R2A PPP4R2 PRAF2 PRB3 PRDM11 PRDM15 PRDM9 PRKAR2B PRL PRND PRNP PROC PROZ PRR21 PRR5L PRSS1 PRSS48 PRSS54 PSORS1C2 PTEN PTGER4 PTH1R PTPDC1 PTPN12 PTPN13 PTPN2 PTPRD PTPRZ1 PTRHD1 PTTG1IP PWWP2B QRICH2 R3HCC1 RAB11FIP2 RAB11FIP5 RAB3GAP1 RAB4A RAB7A RAB9B RABGAP1 RABL6 RAC2 RAF1 RANBP3L RASA2 RASA3 RASGEF1C RB1 RBL2 RBM47 RBM4B RBM7 RBMY1B RBMY1D RBMY1F RBP2 RBP7 RD3 REL RENBP REPIN1 RERG RET REX1BD RFPL2 RFPL4B RFX6 RGS21 RHBDD1 RHO RHOH RIBC2 RILPL1 RIMOC1 RITA1 RLIM RNASE3 RNASET2 RNF144A RNF148 RNF167 RNF41 RNPEPL1 ROBO3 RP1L1 RPGR RPGRIP1L RRAGB RTL6 RTN3 RTP5 RUNDC1 RUNX1 RUNX2 S100P S1PR5 SAMSN1 SAP30L SAXO1 SAXO5 SBSN SCAF8 SCAMP4 SCARA5 SCN3A SCN5A SCRIB SCRN1 SCT SDCCAG8 SDF2L1 SEBOX SEC22A SEC23IP SEL1L3 SELENOH SEM1 SEMA3B SEPSECS SEPTIN10 SERINC5 SERPINB11 SERPINB13 SFRP1 SFXN3 SGPP2 SGTB SH2B3 SH2D3C SH3BP4 SH3D19 SHFL SHH SHISA3 SHISA7 SHOX2 SHPRH SHROOM2 SIDT1 SIK2 SIMC1 SIPA1L3 SIRT1 SLAIN1 SLAIN2 SLAMF8 SLC15A1 SLC15A3 SLC18A1 SLC22A13 SLC22A2 SLC25A12 SLC25A16 SLC25A18 SLC25A36 SLC27A1 SLC27A4 SLC35A4 SLC35E1 SLC35E2B SLC37A2 SLC3A1 SLC43A2 SLC45A2 SLC45A4 SLC4A11 SLC5A12 SLC5A8 SLC6A2 SLCO1C1 SMAD1 SMAD2 SMAD4 SMC1B SMCO2 SMIM10L1 SMIM15 SMTN SMYD4 SNCG SNTG2 SNX13 SNX7 SOCS5 SOD3 SOFU1 SORBS1 SOX12 SOX30 SOX4 SP5 SPACA3 SPACA9 SPAG11A SPAG7 SPAM1 SPANXN5 SPATA3 SPATA31H1 SPATA9 SPATS2L SPDYC SPINDOC SPMAP1 SPMIP4 SPRY2 SPRY4 SPSB4 SPTBN5 SRCIN1 SRD5A2 SRPK2 SRY SS18 SSMEM1 SSTR4 ST14 ST3GAL4 ST3GAL6 ST6GALNAC6 ST8SIA1 STAMBPL1 STARD3NL STARD8 STK10 STK11 STK25 STK32A STOM STOX2 STRC STX19 STXBP5 STYXL1 SUN1 SUPT20HL2 SYAP1 SYN2 SYNJ1 SYNRG SYT12 TAAR5 TAB1 TACC2 TAFA5 TAGLN3 TAPT1 TARBP1 TAS2R13 TAS2R14 TAS2R19 TAS2R30 TAS2R31 TAS2R39 TAS2R40 TAT TBATA TBC1D25 TBC1D4 TBPL1 TBX22 TBXT TCERG1L TCF19 TCF24 TCTN3 TEAD2 TEC TECTA TECTB TERB1 TERT TESC TEX11 TEX44 TEX47 TFPI TGM3 THAP6 THBS2 THSD1 TIAL1 TIGD7 TIMD4 TLCD4 TLN2 TM4SF1 TM4SF19 TM4SF20 TMED9 TMEM121 TMEM132B TMEM132D TMEM14A TMEM163 TMEM168 TMEM192 TMEM203 TMEM209 TMEM220 TMEM231 TMEM234 TMEM243 TMEM247 TMEM250 TMEM267 TMEM268 TMEM80 TMEM86A TNFAIP3 TNFRSF13C TNKS TNNI3K TNRC6B TOP2B TPP2 TPRX1 TRAF1 TRAF6 TRAK1 TRAPPC10 TRAPPC12 TRIM3 TRIM39 TRIM42 TRIM49D1 TRIM56 TRIM71 TRMT61B TSC1 TSC2 TSPAN17 TSPAN4 TSPY10 TSPY2 TSPY3 TTC38 TTLL1 TTPA TTYH3 TUFT1 TULP4 TUT4 TXLNG TYROBP UBASH3B UBE2F UBL3 UBQLN2 UBTD2 UCN UGDH UGGT1 UGT1A1 UGT1A10 UGT3A1 ULK4 UNCX UPB1 UPF3A UPK3A UQCC4 USP12 USP17L13 USP18 USP24 USP9Y UTY VAMP5 VAV2 VCX VCX3A VEGFC VEGFD VGF VIM VPS26C VSX1 WBP2NL WDFY3 WDR27 WDR45B WDR64 WFDC6 WRNIP1 WT1 WWC3 XCR1 YDJC YIPF7 YWHAH ZAP70 ZBED1 ZBED2 ZC2HC1B ZC3H10 ZC3H4 ZDHHC21 ZDHHC23 ZDHHC3 ZFP36L2 ZFP57 ZFP91 ZFR ZFYVE28 ZIM3 ZMAT4 ZNF100 ZNF107 ZNF117 ZNF12 ZNF135 ZNF160 ZNF182 ZNF19 ZNF202 ZNF253 ZNF260 ZNF275 ZNF285 ZNF345 ZNF346 ZNF354A ZNF354B ZNF391 ZNF395 ZNF398 ZNF41 ZNF410 ZNF418 ZNF425 ZNF432 ZNF433 ZNF486 ZNF526 ZNF527 ZNF551 ZNF556 ZNF558 ZNF569 ZNF573 ZNF575 ZNF581 ZNF592 ZNF596 ZNF606 ZNF619 ZNF624 ZNF628 ZNF629 ZNF641 ZNF662 ZNF668 ZNF676 ZNF70 ZNF705B ZNF705D ZNF718 ZNF728 ZNF800 ZNF81 ZNF816-ZNF321P ZNF878 ZNF879 ZNF880 ZPBP2 ZSCAN31 ZSWIM6 ZXDB

Column: 13046_2025_3466_MOESM1_ESM.xlsx-Table_S1_-_sgRNAs_from_screens-Unnamed_6
Genes (1154): AADACL2 AAGAB AARSD1 ABCA9 ABHD10 ABHD14A ABHD6 ABI3BP ABTB1 ACAA2 ACP3 ACR ACRV1 ACSS1 ADAM2 ADAM33 ADGRG2 ADGRG7 ADPRH AFDN AGO2 AGPAT4 AGTR1 AHSP AIF1L AIFM3 AJM1 AKR1B1 AKR1D1 ALB ALCAM ALDH1L1 ALG1L2 ALKBH5 ALOX12 ALOX12B ALOXE3 ANGEL2 ANGPTL7 ANKRD22 ANKRD54 ANKRD55 ANOS1 AP1S3 AP2A2 APELA APOA5 APOBEC3D APOL3 APOL4 AR ARAP2 ARFGAP3 ARHGAP12 ARHGAP15 ARHGAP32 ARHGDIB ARID1B ARID4A ARL13B ARL15 ARL4C ARL6 ARMC9 ARMH2 ARRDC3 ARSK ASAH2 ASB2 ASPG ASRGL1 ATF6 ATG3 ATP13A3 ATP8B3 ATXN3 ATXN7L3 B3GLCT B4GALT4 BBX BCL2L2 BCORL1 BFSP2 BGLAP BHLHE41 BMPR1A BPIFB2 BPY2 BRD9 BRINP1 BROX BRWD1 BTLA BTNL9 BZW1 C10orf105 C10orf62 C11orf68 C11orf87 C14orf39 C16orf95 C17orf100 C1RL C20orf144 C22orf23 C22orf31 C22orf42 C2CD3 C2CD4B C2CD5 C3orf22 C3orf52 C3orf80 C4B C4orf36 C5AR2 C5orf34 C7orf25 C9orf40 CACNA2D2 CAGE1 CALY CARD10 CASK CBLN1 CBLN3 CBX2 CBX7 CCAR1 CCDC102A CCDC110 CCDC116 CCDC14 CCDC191 CCDC54 CCDC80 CCDC93 CCL2 CCL8 CCN4 CCNJL CCNL2 CCNO CD200 CD200R1 CD200R1L CD7 CD80 CD86 CD96 CDC14A CDC20B CDC42EP1 CDH22 CDH9 CDKN1A CDKN2A CDKN2D CDV3 CDX1 CDY2A CEBPA CECR2 CELA3A CENPB CEP152 CEP162 CFAP100 CFAP20 CFAP206 CFAP44 CFAP46 CFAP74 CFAP77 CFAP91 CFAP92 CFAP97 CFAP97D1 CGGBP1 CHCHD6 CHEK2 CHKA CHKB CHMP2B CHST12 CHST3 CIB2 CITED2 CLASRP CLDN1 CLDN11 CLDN18 CLDN20 CLDN8 CLEC9A CLSTN2 CLTCL1 CMSS1 CNBD1 CNBP CNP CNTD1 CNTN5 CNTNAP1 COL23A1 COL6A3 COL6A6 COL8A1 COMMD6 COMMD9 COMT CORO6 CP CPA2 CPA3 CPB1 CPEB4 CPNE4 CPT1C CR2 CRB3 CRBN CRISP1 CRYBB1 CRYBB2 CRYBB3 CRYBG3 CRYGS CRYL1 CSF2RA CSF2RB CSNK2A3 CTDSPL2 CTSC CXCL10 CXCL14 CXCL16 CXCR1 CYP21A2 CYP4A22 CYP4V2 CYRIA CYTH4 DACT2 DAPP1 DBX1 DCBLD2 DDIT4 DDTL DDX3X DEFA4 DEFB112 DEK DEPDC5 DERA DESI1 DGAT2L6 DGCR2 DHCR24 DHRS3 DHRS9 DIAPH1 DMAC2L DNAAF6 DNAH12 DNAH17 DNAJB2 DNAJC15 DPF2 DPP9 DPPA2 DPPA4 DRC8 DRD3 DSG2 DTHD1 DTX3L DUOX2 DUSP16 DYNC1I1 DYNLT2 DZIP1L DZIP3 EFCC1 EFHC1 EFNB2 EFR3A EIF2AK4 EIF5A2 ELAPOR1 ELMOD2 ELOVL7 ELSPBP1 EMILIN2 EN2 ENTPD2 ENTREP1 EPHA3 EPHA6 EPHB1 EPHX2 EPM2AIP1 EPS15L1 ERAP2 ERCC8 ERFE ERI1 ERICH2 ESYT3 ETV2 EVC EVPL EXOC4 FABP3 FAIM FAM170B FAM171A1 FAM216A FAM220A FAM228B FAM86B2 FAXDC2 FBXL17 FBXO16 FBXO28 FBXO40 FBXO5 FCHO2 FCHSD1 FGGY FIBP FIGNL2 FILIP1L FKBP9 FLYWCH2 FNBP1L FNDC1 FNDC10 FOXA1 FOXO3 FOXRED2 FRG1 FRMD1 FRMPD1 FRMPD4 FSIP2 FSTL1 FUNDC1 FZD5 FZD9 FZR1 G6PC1 GABRA2 GABRR3 GAL3ST3 GALK2 GALNT3 GAP43 GAS2L1 GATA2 GATAD2A GCDH GDA GDE1 GDI1 GFRA1 GGA1 GGNBP2 GIGYF2 GIMAP7 GINM1 GJD4 GK5 GLB1L2 GMPR2 GNE GOLGA8O GOLGB1 GOT1 GPR143 GPR15 GPR156 GPR171 GPR173 GPR18 GPR31 GPR45 GRAMD1B GRAMD1C GREB1 GREM2 GRHL1 GRIK4 GRK3 GSK3A GSK3B GSTT2B GTF2H2 GTF2IRD2 GUCA2A GYS2 GZMA H1-10 H1-8 H4C4 HAAO HACD4 HACL2 HAGHL HAMP HDLBP HDX HEG1 HELT HEXD HGD HIBCH HIGD1B HLA-B HLX HMCES HMG20A HMGB4 HMGN2 HMGXB3 HMHB1 HNRNPD HNRNPLL HNRNPUL1 HOMER1 HOXC5 HOXD8 HPS3 HRG HRH2 HS3ST1 HSFY2 HSPA13 HSPB3 HSPBAP1 HTR2B HTRA4 HUS1B ID1 ID4 IFRD2 IFT122 IFT57 IGIP IGLL1 IGSF11 IL12A IL12B IL17D IL17RA IL17RE IL21 IMPA1 IMPG2 INO80D INO80E IPMK IPO8 IQCJ IRF2BP2 IRS2 ISG15 ITFG1 ITIH4 ITIH6 ITM2B ITPR3 JAKMIP2 JUN KALRN KAT2B KBTBD13 KCNAB3 KCNE2 KCNH1 KCNJ4 KCNK2 KCNMB3 KCTD17 KDELR3 KDM3A KDM3B KDM5B KDM6A KEAP1 KIAA0408 KIAA1586 KIAA1671 KIF13A KIFBP KIR3DL3 KLC4 KLF15 KLF3 KLHDC10 KLHDC8B KLHL22 KLHL30 KLRC4-KLRK1 KMT2C KPNA3 KPNA4 KREMEN1 KRT39 KRTAP11-1 KRTAP12-3 KRTAP13-4 KRTAP22-2 KRTAP6-2 KRTAP9-6 KRTAP9-7 LAMB3 LARP6 LAYN LCE3B LCE3C LCMT1 LDB3 LEKR1 LGALS1 LGALS7 LGALS8 LGI4 LIF LIFR LIMK2 LMAN1 LMO4 LNP1 LPCAT3 LRGUK LRRC25 LRRC31 LRRC37B LRRC43 LRRC59 LRRC8E LRTM1 LRTM3 LSAMP LTBP4 LUC7L2 LZTR1 MACF1 MAN1A1 MANBAL MAP1LC3A MAP1S MAP2K4 MAP2K7 MAP3K1 MAP3K11 MAP3K6 MAPK1 MAPK8 MAPK9 MARCKS MARK2 MASP2 MB MBD4 MCOLN3 MECOM MED12L MEGF6 MEI1 METTL4 MFAP3L MFSD1 MGLL MIA MIDEAS MISO1 MISP MMP11 MN1 MNT MON1A MORC1 MORN1 MPRIP MRAP MRAS MRGBP MRGPRX3 MROH1 MSX1 MT4 MUC13 MUC3A MXD3 MYF5 MYH7 MYL2 MYLK MYNN MYOD1 MZF1 N4BP1 NAGS NANOGNB NAP1L3 NCDN NCF4 NDP NDRG2 NDUFV3 NEBL NEK11 NEURL2 NEUROG1 NFAM1 NFATC4 NFIA NFIB NFIC NFKBIZ NFRKB NIBAN1 NINJ2 NIPAL1 NIT2 NME7 NME9 NMNAT3 NOD1 NOL4L NOX3 NPC2 NPR1 NPRL2 NR1I2 NR2E1 NR5A1 NRAP NRL NRN1 NRP1 NRSN2 NSD1 NSUN7 NT5DC2 NTMT1 NUB1 NUCKS1 NUDT16 NXPE3 OASL OGG1 OLAH OLFM4 ONECUT1 OPRM1 OR10H2 OR10S1 OR13D1 OR4S1 OR4S2 OR51A4 OR51E2 OR51G1 OR51Q1 OR52L1 OR5AC2 OR5D18 OR5H1 OR5H14 OR5H15 OR5H2 OR5I1 OR5K3 OR5K4 OR5M1 OR8D2 OR8G1 OR8H2 OR8K3 OR9Q1 OSBP2 OSBPL11 OTOL1 OTUB2 OTX2 P2RX6 P2RY1 P2RY13 PACC1 PALM PANK4 PANX1 PAQR7 PARP3 PARP9 PARVB PATE1 PATE4 PATZ1 PAX1 PBRM1 PBX1 PCDH7 PCDHA4 PCDHB10 PCDHGC4 PCSK7 PDE10A PDIA6 PDS5A PDXP PEBP4 PEPD PEX3 PGPEP1L PHF10 PHF13 PHLDB2 PHOSPHO2-KLHL23 PI15 PIGO PIK3R1 PITPNC1 PJVK PKDREJ PKN1 PLA1A PLA2G2D PLA2G4E PLA2G5 PLAA PLAGL2 PLBD1 PLCH1 PLCL1 PLD1 PLEKHA1 PLEKHG7 PLEKHH3 PLET1 PLIN5 PLPPR4 PLS3 PLSCR1 PLSCR2 PLXNA1 PLXND1 PMP22 PMS1 PNLIPRP1 PNPLA3 PNRC1 POC5 PODXL2 POGLUT2 POLQ POLR3GL POPDC2 POU2F2 POU3F1 POU4F2 PPARG PPM1F PPM1L PPME1 PPP1R16B PPP1R37 PPP2R2A PPP2R2D PPP2R3A PPP4R2 PPP4R3B PRAG1 PRAMEF4 PRB3 PRDM11 PRDM15 PRH2 PRLR PROS1 PRR14L PRR23A PRR23B PRR23C PRR23E PRRG2 PRSS50 PRTN3 PSMA8 PTEN PTGES3L PTPN12 PVALB PXYLP1 PYY QRFPR QTRT2 RAB12 RAB5A RAB6B RABL3 RABL6 RAC2 RAD51AP1 RAMP2 RASA2 RASA3 RB1 RBL2 RBM20 RBM6 RBMY1J RBP1 RELL2 RETSAT RGS6 RHBDD1 RHO RHOA RHOC RIMBP3 RIT2 RMC1 RNASE9 RNASET2 RNF103 RNF122 RNF125 RNF126 RNF166 RNF180 RNF186 RNF41 RNF44 RNF7 RNH1 RNPEP RNPEPL1 ROPN1 RPL22L1 RPS6KA2 RRP8 RSPH3 RSPO2 RTL10 RTN4R RUNDC1 RXFP1 RYR3 SAMD12 SAP30L SBK2 SCAF8 SCGB1D1 SCN10A SCNN1A SCP2D1 SDF2L1 SEC14L4 SEC14L6 SEC22A SELENOH SELENOM SEMA3F SEMA4D SEMA5B SEMA6A SENP7 SENP8 SERAC1 SERINC1 SERINC5 SERPINA1 SERPINB10 SERPINB7 SERPINB8 SERPIND1 SERPINF1 SERPINI2 SETD9 SFRP1 SFRP5 SFTPB SGMS1 SGTB SH2B3 SH3BP1 SH3KBP1 SHANK3 SHISA7 SHISA8 SHOX2 SHROOM2 SIDT1 SIK1 SIK2 SIX2 SLAMF1 SLAMF7 SLC10A3 SLC12A8 SLC17A2 SLC18A1 SLC18A3 SLC18B1 SLC1A6 SLC22A11 SLC22A17 SLC22A2 SLC22A3 SLC24A5 SLC25A17 SLC25A4 SLC27A4 SLC2A11 SLC2A4RG SLC30A1 SLC35A1 SLC35A5 SLC38A7 SLC41A3 SLC43A2 SLC45A4 SLC49A4 SLC51B SLC5A10 SLC6A4 SLC6A7 SLC7A10 SLC9C1 SLCO1C1 SLCO2A1 SMAD2 SMAD4 SMAD9 SMARCAL1 SMARCD1 SMIM1 SMIM11 SMOX SMPX SNAP91 SNCA SNED1 SNX1 SNX14 SNX4 SOHLH1 SORL1 SOX21 SOX4 SP100 SPAG11A SPAG16 SPAM1 SPIN4 SPIRE2 SPRED2 SPRR3 SPRYD7 SPSB4 SPTSSB SS18 SSBP4 SSTR3 ST3GAL6 ST6GALNAC6 STAG1 STAR STARD4 STAT2 STK11 STK17B STOM STOX2 STX19 STX6 SULT4A1 SUN2 SUN3 SURF2 SUSD2 SYNRG TAAR5 TAFA5 TANGO2 TAS2R60 TBATA TBC1D22A TBC1D23 TBC1D2B TBPL1 TBX19 TCF20 TCN2 TCP10L TECRL TEDDM1 TEF TEKT2 TENM2 TENT2 TENT5B TEX55 TFPT TGIF2 TGIF2-RAB5IF THAP7 THSD7A TIA1 TIAL1 TIAM2 TIPARP TJP1 TJP3 TLE2 TLR9 TM4SF1 TM4SF18 TM4SF4 TMCO2 TMEM108 TMEM123 TMEM129 TMEM14A TMEM150B TMEM150C TMEM163 TMEM167A TMEM181 TMEM191C TMEM196 TMEM198 TMEM207 TMEM267 TMEM268 TMEM38B TMEM40 TMEM45A TMEM74B TMEM87B TMEM94 TMPRSS11F TMPRSS7 TNFRSF13C TNKS TNRC6B TOB1 TOMM5 TP53BP1 TPGS2 TPO TPP2 TPRA1 TPTEP2-CSNK1E TRAT1 TRH TRIM41 TRIM42 TRIOBP TRMT2A TRPV3 TSC2 TSHZ2 TSPAN12 TSSK2 TTLL2 TTLL6 TUBGCP5 TULP1 TULP4 TWSG1 TXNDC5 TXNRD3 UBASH3B UBQLN2 UNC93A UNKL UPF1 UPF3A UQCC3 UROC1 USP24 VAMP4 VEGFC VEPH1 VRK3 VRTN VWA7 WDFY2 WDR5B WHRN WNT16 WNT3A WNT8A XKR5 XRN1 YIF1A YIPF2 ZBBX ZBED2 ZBED4 ZBTB20 ZBTB26 ZBTB38 ZC2HC1B ZC3H7B ZC3HAV1 ZCCHC3 ZDHHC23 ZFP91 ZFR ZNF100 ZNF107 ZNF148 ZNF229 ZNF260 ZNF266 ZNF274 ZNF280A ZNF316 ZNF367 ZNF37A ZNF383 ZNF395 ZNF410 ZNF418 ZNF432 ZNF441 ZNF488 ZNF536 ZNF551 ZNF555 ZNF585B ZNF597 ZNF654 ZNF674 ZNF679 ZNF70 ZNF700 ZNF726 ZNF790 ZNF81 ZNF83 ZNF831 ZNF835 ZNF880 ZNRF3 ZPLD1 ZSCAN26 ZSCAN9

Column: 13046_2025_3466_MOESM1_ESM.xlsx-Table_S1_-_sgRNAs_from_screens-Unnamed_11
Genes (1332): AADACL2 AAGAB ABHD10 ABHD17B ABLIM1 ABO ABRAXAS2 ACADVL ACKR3 ACKR4 ACRV1 ACTR5 ACVR2B ADAM28 ADAMTS14 ADAMTS5 ADCY2 ADGRL2 ADO ADRA2C AGPAT2 AGXT2 AICDA AIRE AK8 AKAP3 AKAP4 AKR1B1 ALAD ALAS2 ALKBH4 ALLC ALMS1 ANAPC13 ANAPC15 ANAPC16 ANAPC7 ANGPT4 ANGPTL5 ANK3 ANKK1 ANKLE1 ANKRD13A ANKRD18A ANKRD22 ANKRD30A ANKRD39 ANKRD55 ANO10 ANO2 ANO7 ANP32B ANXA8 AP2A2 AP3B1 AP5M1 APBA3 APBB3 APELA APEX2 APLNR APOA1 APOBEC3G APOD AQP2 ARAP2 ARF6 ARHGAP12 ARHGAP31 ARHGEF26 ARL15 ARMCX3 ARMCX4 ARRDC3 ARSA ARSD ARSL ARVCF ARX ASB2 ASB8 ASIC3 ASRGL1 ASXL1 ATAD2B ATG14 ATP10D ATP12A ATP4A ATRN ATXN7L3 AUNIP AWAT2 B3GALT5 B3GNT6 BARX1 BAZ2A BBC3 BBOF1 BBX BCL2L11 BCOR BEND4 BET1L BID BIK BIVM BLK BMAL1 BMI1 BPHL BPY2C BRD1 BRD9 BRI3BP BRINP1 BRME1 BROX BRWD1 BSPRY BTAF1 BTBD10 BTBD19 BTBD6 BTBD8 C10orf71 C10orf88 C12orf57 C14orf39 C19orf12 C19orf33 C1QL2 C1QTNF2 C1QTNF3 C1RL C20orf202 C21orf91 C22orf39 C22orf42 C3AR1 C5orf22 C5orf34 C6orf62 C8G C8orf89 C9 C9orf153 C9orf57 CABIN1 CABP7 CACFD1 CACNA1G CACNG6 CALR3 CAMK2A CAMTA1 CAND1 CAPNS1 CAPSL CARD6 CASK CASZ1 CBFB CBX5 CBX7 CCAR1 CCDC120 CCDC157 CCDC33 CCDC43 CCDC60 CCDC61 CCL1 CCL28 CCL8 CCNJ CD300LG CD53 CDC25B CDC34 CDC37L1 CDH9 CDK16 CDK5 CDK5R1 CDKN1A CDKN2B CDY2A CDY2B CEBPA CELSR1 CETN2 CFAP157 CFAP20 CFAP47 CFAP61 CFAP68 CFAP90 CFAP97 CFP CHLSN CHPF CHRNA1 CHRNA2 CHST6 CHST7 CIMAP1B CKM CLASRP CLC CLCA1 CLDN11 CLDN14 CLDN23 CLDN5 CLDND1 CLEC12A CLEC4G CLIC6 CLINT1 CLTCL1 CLTRN CMAS CMPK2 CNBP CNIH1 CNNM3 CNOT12 CNTNAP2 COL11A2 COL24A1 COL4A4 COL6A6 COL8A2 COMP COMT COQ2 CPA1 CPEB2 CPEB4 CPLANE1 CPLX1 CPNE9 CPT1A CPT1C CRABP1 CREB3L4 CREBBP CSF3 CSGALNACT2 CSK CSMD1 CSNK1G2 CSNK2A1 CSTA CT47B1 CTBP1 CTBP2 CTPS2 CUL1 CUL4B CXCL5 CXXC4 CYBB CYP2C18 CYP4F3 D2HGDH DAB2 DACT2 DAZ1 DCAF4 DCP1B DCUN1D5 DDIT4 DDT DDX17 DDX4 DDX50 DEAF1 DECR1 DENND1A DENND5B DEPDC5 DERA DES DGAT2L6 DGKB DGKK DHRS4 DHTKD1 DHX29 DHX34 DIAPH1 DIPK2B DIRAS2 DKK4 DLG3 DLGAP2 DLX6 DMD DMGDH DMRTA1 DMRTC1 DNAI1 DNAJB1 DNAJB14 DNAJB2 DNAJC1 DNAJC25 DNAJC4 DNASE1L2 DND1 DOCK2 DOK7 DPP9 DPYSL2 DPYSL4 DRC8 DRD3 DRGX DUSP16 DUSP21 DUSP28 DUSP4 DYNC1LI1 DYNC2H1 DYTN E2F2 EFHC2 EFNA1 EGLN1 EGR3 ELAC1 ELK1 ELMOD1 ELMOD2 ELOVL7 EMD EMID1 ENG ENO4 ENOX1 ENPP5 ENTREP1 EP300 EPHA3 EPHA6 EPHB3 ERICH3 ERICH6 ETHE1 ETV6 EVC EXD2 EXOC3L2 EXOG EZHIP F10 FAABTP FAAH2 FABP6 FAHD2A FAM110C FAM114A1 FAM114A2 FAM120C FAM131B FAM161A FAM162B FAM170B FAM174C FAM193A FAM204A FAM228A FAM228B FAM234B FAM25A FAM47A FAM76B FBXO28 FBXO38 FBXO4 FBXO46 FEM1A FFAR4 FGD1 FGF2 FHOD1 FIBP FJX1 FKBP15 FLCN FN1 FN3KRP FNDC3B FOXC2 FOXF1 FOXJ1 FOXO1 FOXO3 FOXR2 FOXRED2 FRAS1 FRYL FUBP3 FUNDC1 FUOM FUT6 FUT7 FXR1 FXYD2 FXYD4 FXYD7 FZR1 G0S2 G6PD GAB3 GABBR2 GABRE GAD1 GADD45G GADL1 GAGE1 GAGE12I GAGE2B GAGE2D GAL3ST2 GAL3ST3 GALNT1 GALNT12 GALNTL5 GAP43 GAREM1 GARNL3 GBP1 GBP7 GCH1 GCOM1 GCSAML GDA GDF3 GGNBP2 GIGYF2 GIMAP8 GJC2 GJD4 GLA GLB1 GLOD5 GLRA2 GLS2 GNA14 GNAI1 GNG11 GNG7 GNRH1 GPATCH2L GPCPD1 GPR142 GPR143 GPR18 GPR20 GPR21 GPR34 GPR35 GPR65 GPR82 GPRASP1 GRAMD4 GRB14 GRIN2B GRK5 GRM5 GRM7 GRXCR1 GSK3A GSK3B GSR GSTT2B GSX1 GTSF1L GZMH GZMM H2AC1 H3-3B H3C2 HABP4 HADH HAMP HAPSTR1 HCN1 HDAC6 HDAC8 HDGFL2 HDHD3 HDX HECA HECTD2 HEG1 HERC1 HERC5 HEY2 HHAT HHIPL2 HIC1 HIC2 HIPK2 HIRA HIVEP2 HLA-B HMBOX1 HMGB3 HMGXB4 HNRNPAB HNRNPCL1 HNRNPF HNRNPUL1 HOXA4 HOXD13 HP HPR HS3ST2 HSDL1 HSPB6 HTN1 HTR2B HTR7 HTT IDH3G IFT54 IFT56 IFT70A IFTAP IGFBP4 IKBKB IKZF3 IL1RAP IL1RN INAFM1 ING4 INHBC INPP5J INSL3 INVS IPO8 IRAK4 IRF1 IRF2BP1 IRX6 ISLR ISYNA1 ITGB1 ITGB3BP ITPKC JADE1 JADE3 JCAD JPH3 JPT1 JUN KANK3 KASH5 KBTBD12 KCNE4 KCNJ14 KCNJ18 KCNJ3 KCNJ4 KCNMB3 KCTD9 KDELR3 KDM4B KDM4D KDM4E KDM5C KEAP1 KIAA1549L KIAA1586 KIF13A KIF17 KIF18B KIF4B KIFBP KIR2DL3 KISS1R KLB KLC3 KLF12 KLF3 KLF4 KLF9 KLHDC3 KLHL41 KLK1 KLRF2 KPNA4 KRABD4 KRCC1 KRT13 KRTAP10-10 KRTAP12-3 KRTAP13-4 KRTAP21-3 KRTAP22-2 KRTAP23-1 KRTAP4-9 LANCL3 LAPTM4A LARP4B LCE3C LCMT1 LDLRAD4 LEAP2 LEPROTL1 LFNG LGALS14 LHX5 LILRB3 LIMCH1 LIMK2 LMBRD2 LOC728392 LOX LPAR2 LRFN3 LRG1 LRPAP1 LRRC14B LRRC15 LRRC18 LRRC26 LRRC4 LRRC75A LRRC75B LRRD1 LRRIQ4 LRTM2 LUC7L2 LYZL2 LZTR1 MACF1 MADCAM1 MAGEB16 MAGEB2 MAGEB3 MAGEB4 MAGED2 MAGEH1 MAN1A1 MAOB MAP2K4 MAP2K7 MAP3K11 MAPK1 MAPK12 MAPK4 MAPK9 MARCHF2 MARK2 MAS1 MASP1 MAU2 MB MBD5 MBOAT1 MCOLN1 MECOM MED12 MED16 MED24 MEGF9 MEI1 MEIOC METRN METTL4 MEX3D MGAT4B MGAT4C MID1IP1 MIER2 MIF MINAR2 MINDY2 MISP MLEC MLF1 MMP11 MMP3 MMRN2 MNX1 MOCS2 MORC2 MORC4 MORN3 MOXD1 MPC1L MPDZ MPP3 MPRIP MRAS MRC1 MROH9 MSANTD1 MSANTD4 MSL2 MSN MST1 MTAP MTCH1 MTCL3 MTFP1 MTHFSD MUSK MYL3 MYLK MYO1B MYOM2 NAA38 NACC2 NAIF1 NAP1L1 NBEAL2 NCAM2 NCCRP1 NCK1 NCS1 NDRG2 NDST2 NECTIN4 NEFM NEK7 NET1 NEU4 NF1 NFIB NFIC NFIX NFKBID NGEF NIPA2 NIPBL NIPSNAP1 NKAIN1 NKX2-5 NLGN2 NLRP1 NLRP9 NMUR1 NMUR2 NOXA1 NPB NPTXR NR5A1 NRAP NRGN NRM NRP1 NSD1 NSG1 NT5DC3 NTF3 NTM NUCKS1 NUDT10 NUDT11 NUDT14 NUTM2A NYAP2 NYX OCLN OGFOD2 OGFOD3 OIT3 ONECUT2 OPALIN OPN1SW OPN3 OPRPN OR10AG1 OR10G2 OR10H3 OR10W1 OR13J1 OR1B1 OR1K1 OR1L8 OR1N1 OR1N2 OR2A5 OR2M7 OR2T27 OR4C15 OR4K1 OR4L1 OR51G1 OR51Q1 OR52A1 OR52M1 OR56A3 OR5C1 OR5I1 OR5P3 OR5T3 OR7A5 OR7C1 OR8G1 OR8H1 OR8J3 OTUD5 OXCT1 P2RX5 PACSIN2 PAFAH1B3 PAGE1 PAGE2 PAGE2B PAGE3 PAGE4 PAIP1 PAK3 PALM PALM2AKAP2 PARP12 PARP15 PAX5 PAXX PCBD2 PCDH12 PCDH17 PCDH18 PCDHA2 PCDHA6 PCDHB6 PCDHGA1 PCDHGA5 PCGF5 PCNX2 PCSK1N PDCD10 PDE10A PDE4D PDE7A PDGFB PDGFRB PDXP PDZD8 PEPD PFKFB1 PGAM5 PGBDF PGR PHF8 PI3 PIK3R2 PILRB PIM2 PINX1 PIRT PITX1 PITX3 PKD1L2 PKDCC PLAUR PLCD1 PLCE1 PLD3 PLEKHA1 PLEKHH3 PLIN2 PMP22 PMS1 PNKD PNRC1 PORCN POU3F2 PPID PPIL6 PPM1F PPM1M PPP2R2C PPP5C PPTC7 PRAF2 PRAG1 PRAME PRB3 PRKCD PRKCQ PRLR PRNP PRODH2 PRR12 PRR21 PRR4 PRRC2C PRSS58 PSEN2 PSG11 PSG7 PSG9 PSMA8 PSMD5 PSMF1 PTDSS2 PTEN PTHLH PTPN12 PTPN20 PTPRD PTRHD1 PUM3 PUSL1 PWWP2A R3HCC1 R3HDM1 RAB11FIP1 RAB11FIP2 RAB17 RAB20 RAB4B RAB6B RABAC1 RABL6 RAC2 RALGAPA2 RALGPS1 RAPGEF5 RARRES1 RASGEF1A RB1 RBM48 RBM5 RBPMS RCOR1 RD3 REEP6 RET RETNLB RETSAT REX1BD RHBDD1 RHO RHOBTB1 RIC8A RIMOC1 RIPK1 RLIM RNASET2 RNF125 RNF138 RNF167 RNF220 RNF224 RNF41 RNH1 ROBO4 ROCK1 ROPN1B RP2 RPGR RRAGB RSU1 RTL10 RTN2 RTP5 RUNX1 RUNX2 RWDD2B RWDD3 RXRA RYR3 S100B S100P S1PR3 SAMD14 SAPCD2 SAXO1 SBF1 SBSPON SCAF8 SCHIP1 SCNN1A SDF2L1 SEBOX SEC23IP SELENOM SERPINB13 SERTAD3 SFRP1 SFTPD SGMS1 SGPL1 SGTB SH2B3 SH3BP1 SH3KBP1 SHB SHH SHISA3 SHROOM4 SIDT1 SIK1 SIK2 SIRAL2 SIRT1 SLC11A2 SLC15A3 SLC1A3 SLC22A31 SLC26A1 SLC27A1 SLC30A1 SLC34A3 SLC35A4 SLC35E4 SLC35F2 SLC36A2 SLC36A4 SLC38A5 SLC39A14 SLC41A2 SLC43A2 SLC45A4 SLC4A5 SLC5A12 SLC61A1 SLC75A1 SLC9A7 SLC9D1 SLFN11 SMAD3 SMAD4 SMARCD1 SMIM1 SMIM19 SMPX SNCG SNX1 SNX25 SNX8 SORCS1 SOX10 SOX11 SOX12 SOX30 SOX4 SPACA3 SPACA5 SPACA9 SPANXN1 SPANXN5 SPATA3 SPATC1 SPATS2 SPIN2A SPIN3 SPINK14 SPINK5 SPOCK1 SPRED2 SPRR2D SPRY2 SPTBN5 SRPX SS18 SSC4D SSMEM1 SST SSTR3 SSX1 SSX2 SSX2B SSX3 SSX4 SSX7 ST3GAL1 ST3GAL4 ST6GALNAC1 ST6GALNAC6 STAR STARD8 STK11 STK17B STK31 STOM STRAP STX17 STX19 STX6 SULT2A1 SUN5 SUPT20H SUPT20HL1 SURF4 SYN1 SYN2 SYP SYT12 SYT15 SYT4 TAB1 TADA1 TADA2B TAF5L TAF6L TARBP1 TAS1R2 TAS2R13 TAS2R30 TBATA TBC1D25 TBC1D4 TCAIM TCF12 TCF3 TCP10L TDP2 TDRD6 TEAD4 TECTB TERB1 TERB2 TFPI TGFB1 TGFBR1 TGFBR2 TGFBR3 TGIF1 THAP6 THAP7 TIAL1 TIAM2 TIFA TIMM17B TJP1 TLE6 TLR7 TM4SF20 TMC4 TMEM132D TMEM184B TMEM200C TMEM220 TMEM222 TMEM234 TMEM236 TMEM247 TMEM250 TMEM265 TMEM43 TMEM52 TMEM80 TMPRSS11F TMPRSS15 TMPRSS3 TMPRSS7 TMX3 TNC TNFRSF10A TNFRSF13C TNFSF10 TNK1 TNKS2 TNNC1 TNRC6B TOP2B TP53I3 TPSAB1 TRAF6 TRAPPC3L TRIB3 TRIM29 TRIM31 TRIM32 TRIM4 TRIM42 TRIM6 TRIOBP TRIP10 TRIP12 TRMT2B TRO TRPS1 TRPV5 TSC22D1 TSKU TSPAN17 TSPY1 TSPY2 TSPY3 TSPYL1 TSTD2 TTC39B TTC7A TTLL1 TTLL6 TUBB4B TUSC1 TXNL1 TYW1B UACA UBLCP1 UBP1 UBQLN2 UCHL1 UGT1A10 UNC13D UNC5A USP11 USP31 USP34 USP51 USP9Y VAMP4 VCPIP1 VEGFD VEPH1 VGF VIM VN1R5 VPS26C VRK3 VSIG10 VSTM1 VSTM5 VWA1 VWA8 WASHC3 WDFY4 WDR13 WDR45 WFS1 WHRN WNT7B WWC3 XG YPEL4 YTHDC2 YTHDF3 YWHAE YWHAQ ZBED1 ZBED3 ZBTB47 ZBTB49 ZC3H12B ZC3H4 ZC3H7A ZC3H7B ZC4H2 ZDHHC13 ZDHHC23 ZDHHC6 ZFP14 ZFP30 ZFP36 ZFP36L2 ZFP62 ZFR ZFX ZFY ZFYVE27 ZKSCAN4 ZMAT3 ZMAT4 ZMIZ1 ZMYM6 ZNF100 ZNF112 ZNF142 ZNF143 ZNF180 ZNF181 ZNF182 ZNF202 ZNF219 ZNF22 ZNF227 ZNF32 ZNF324B ZNF333 ZNF345 ZNF347 ZNF358 ZNF365 ZNF395 ZNF41 ZNF410 ZNF443 ZNF451 ZNF460 ZNF468 ZNF484 ZNF486 ZNF543 ZNF551 ZNF556 ZNF558 ZNF559-ZNF177 ZNF566 ZNF567 ZNF568 ZNF569 ZNF570 ZNF573 ZNF575 ZNF592 ZNF606 ZNF610 ZNF618 ZNF622 ZNF628 ZNF629 ZNF641 ZNF654 ZNF662 ZNF668 ZNF674 ZNF687 ZNF705D ZNF707 ZNF718 ZNF726 ZNF728 ZNF8 ZNF81 ZNF816-ZNF321P ZNF880 ZNF93 ZSWIM6 ZXDA ZXDB
